Paper: PMC4249903
Gene lists read by software from the paper's tables and supplementary files (Rummagene). Names were converted to human gene symbols, whatever the organism studied; row order is not kept.

Column: ijsc_07_49.nxml--Unnamed_0
Caption: differentiation potential similar to BMSCs (27–32). ADSCs are characterized as CD45−, CD34+, CD105+, CD31-(33) (**Table 1**)  Identification of different ASCs from gene expressionCD10CD13CD59CD105CD166CD49dSH3CD29CD44CD71CD90CD106CD120aCD124CD11bCD14CD31CD34CD45CD48CD135CD117
Genes (18): ALCAM, ANPEP, CD14, CD34, CD44, CD48, CD59, FLT3, IL4R, ITGB1, KIT, MME, PECAM1, PTPRC, TFRC, THY1, TNFRSF1A, VCAM1
